Source: Rummagene, which extracts columns of genes from supplementary tables. Genes are given as human symbols even where the study used another organism, and not in the table's order.

Genes (118): ADA, ADGRG1, ANGPT1, ANGPT2, ARG1, ARTN, AXIN1, CA9, CCL11, CCL13, CCL17, CCL19, CCL2, CCL20, CCL23, CCL25, CCL28, CCL3, CCL4, CCL7, CCL8, CD244, CD27, CD274, CD28, CD4, CD40, CD40LG, CD5, CD6, CD70, CD83, CD8A, CDCP1, CRTAM, CSF1, CST5, CX3CL1, CXCL1, CXCL10, CXCL11, CXCL12, CXCL13, CXCL5, CXCL6, CXCL8, CXCL9, DCN, DNER, EGF, FASLG, FGF19, FGF2, GDNF, GZMA, GZMB, GZMH, HGF, HMOX1, ICOSLG, IFNG, IL10, IL10RB, IL12B, IL12RB1, IL13, IL15, IL17A, IL17C, IL18, IL2, IL20RA, IL2RB, IL33, IL4, IL5, IL6, IL7, KIR3DL1, KITLG, KLRD1, LAG3, LAMP3, LIF, LIFR, LTA, MMP10, MMP12, MMP7, NCR1, NGF, NOS3, NRTN, NTF3, OSM, PDCD1, PDCD1LG2, PGF, PTN, S100A12, SIRT2, SLAMF1, STAMBP, SULT1A1, TEK, TGFA, TNF, TNFRSF11B, TNFRSF12A, TNFRSF21, TNFRSF4, TNFRSF9, TNFSF10, TNFSF11, TNFSF12, TNFSF14, TSLP, VEGFA
Column: pr5c00895_si_002.xlsx-Sheet1-Assay

Paper: PMC12772129
